Gene lists read by software from the paper's tables and supplementary files (Rummagene). Names were converted to human gene symbols, whatever the organism studied; row order is not kept.

Genes (10): VCF1, STX16, RCC2, MYC, CDKN1B, HMGB1, DNMT1, GATA6, IGF1R, NUFIP2
Column: 40659_2018_Article_192.nxml--Gene
Caption: investigated by constructing a PPI network (Fig. 6), which comprised of 95 nodes and **3**  The topological property scores for nodes in the PPI network (top 20)CDK1TOP2AAURKBCDC20CCNB1BUB1CCNA2BUB1BCDC6KIF2CCDCA5NDC80ECT2CASC5CHEK1NCAPGTPX2CEP55MELK

Genes (19): BUB1B, CDC20, MELK, CHEK1, CCNA2, NDC80, CDK1, TPX2, ECT2, BUB1, CCNB1, NCAPG, TOP2A, KIF2C, CDC6, CDCA5, CEP55, KNL1, AURKB
Column: 40659_2018_Article_192.nxml--Node

Paper: PMC6215350
